Paper: PMC3739761
Source: Rummagene, which extracts columns of genes from supplementary tables. Genes are given as human symbols even where the study used another organism, and not in the table's order.

Column: pone.0072567.s005.xlsx-Sheet1-Symbol
Caption: the constructed network and ranked the genes in that network based on this number (**Table S5**)  Genes of interest identified from network constructed in acute SCI(2D). Genes were listed in the order of their Relevance Index number. RI = abs(log(Fold change)) *(Connection number).(XLSX)  Click here for additional data file
Genes (165): ABCA1, ACOD1, ACP3, ACP5, ADAM8, ALDH1A3, AQP1, AR, ARG1, ATF3, BCL10, BCL2A1, BCL3, BST1, C3AR1, C5AR1, CAMP, CAPG, CCL11, CCL13, CCL2, CCL4, CCL5, CCL7, CCL8, CCN1, CCR1, CCR2, CCR5, CD14, CD36, CD40, CD44, CD72, CEBPB, CEBPD, CFB, CH25H, CLEC4E, CLEC5A, CLEC6A, CSF1, CSF2RB, CSF3, CTSK, CXCL10, CXCL13, CXCL2, CXCL3, CXCL6, CYBB, DHH, DUSP1, DUSP5, EGR1, EGR2, EIF2S3, EIF4EBP1, EMP1, ESR1, FABP4, FBLN2, GDF15, GDNF, GJA1, GRIA3, GRIN2C, GRM3, HCAR2, HHIP, HMOX1, IFI27L2, IFIH1, IL11, IL17B, IL1A, IL1B, IL1R1, IL1R2, IL1RN, IL36A, IL4R, IL6, IL7R, IRAK4, ITGA5, ITGAM, JUN, LBP, LCN2, LGALS3, LIF, LILRB3, LOX, LPL, LY96, MAFF, MAP3K8, MKI67, MMP13, MMP14, MMP3, MMP8, MSR1, MXD3, MYD88, NES, NGF, NOS2, NR3C2, OPRK1, OSM, PF4, PIK3CG, PLAC8, PLAU, PLAUR, PLBD1, PLP1, PPARG, PPP1R1B, PRDM1, PRKCD, PTGS2, PTX3, RGS1, RUNX1, S100A11, S100A4, S100A6, S100A8, S100A9, S1PR3, SCN10A, SCN11A, SDC1, SDC4, SELE, SELP, SERPINA3, SERPINB2, SERPINE1, SLFN12L, SLPI, SOCS3, STAT5A, STAT6, STING1, THBS1, TICAM2, TIMP1, TK1, TLR4, TNC, TNF, TNFAIP3, TNFRSF1A, TREM1, TUBB6, UBE2C, UCN2, UCP1, VIM, XBP1, XDH

Column: pone.0072567.s007.xlsx-Sheet1-Symbol
Caption: the genes in that network based on this number (Table S5, Table S6 and **Table S7**)  Genes of interest identified from network constructed with down-regulated genes in subacute SCI (7D). Genes were listed in the order of their Relevance Index number. RI = abs(log(Fold change)) *(Connection number).(XLSX)  Click here for additional data file
Genes (125): ACHE, ADCY1, APPBP2, AR, ASPNAT, ATP1A3, ATP2B2, ATP2B3, CACNG2, CALB1, CALB2, CAMK2A, CAMKV, CASP3, CD28, CD44, CHAT, CHRM2, CHRM3, CHRNA7, CLEC10A, CNTN2, CNTNAP2, CXCL10, CYP11A1, DGKK, DLG2, DLG3, DLG4, DLGAP1, DRD2, DRD5, DYNC1I1, EPB41L2, FAIM2, FGF13, GABBR2, GABRA1, GABRB2, GABRG2, GJD2, GRIA1, GRIK2, GRIN1, GRIN2A, GRIN2B, GRIN3B, GRK3, GRM1, GRM5, GRM8, HAPLN1, HES5, HOXA10, HOXD10, HOXD9, HPCA, HSD11B1, HTR2A, HTR2C, HTR6, IL1B, IL23A, INA, IRF3, KCNA2, KCNAB1, KCNAB2, KIF3A, KIF5A, KIF5B, KLC1, MAB21L1, MAPK10, MECP2, MYC, MYD88, NAPB, NECAB3, NEUROD1, NEUROD2, NFE2L2, NGFR, NPTX1, NPY, NPY5R, NSF, NTRK1, OPRD1, OPRK1, OPRL1, PAX2, PAX8, PCSK1, PCSK2, PDYN, PGR, PNOC, PRKACA, PRKAR2B, PTGER2, PTGER4, PTK2B, REL, RIMS1, SCN4B, SLC12A5, SLC18A3, SLC30A3, SLC5A7, SLC6A5, SNAP25, SSTR2, SSTR3, STX1B, STXBP1, SV2B, SYNGAP1, SYP, SYT1, TGFBR2, TNF, TTC3, VSNL1, VSTM2A

Column: pone.0072567.s004.xls-Sheet0-Symbol
Caption: by more than 20-fold, including Tnf, Il6 and Il1b, which participate in multiple pathways (**Table S4**)  The expression of genes involved in LXR/RXR pathway 2 days after SCI. Abbreviations: E (Extracellular Space); P (Plasma Membrane); C (Cytoplasm); N (Nucleus); Y (there is drug for the gene in IPA database).(XLS)  Click here for additional data file
Genes (30): ABCA1, ABCG1, ABCG4, ABCG5, ABCG8, CCL2, CCL7, CD14, CD36, CYP7A1, ECHS1, FASN, FDFT1, HADH, HMGCR, IL6, IRF3, LBP, LCAT, LDLR, LPL, LY96, MMP9, NCOR1, NOS2, PLTP, SCD, TLR3, TLR4, TNF

Column: pone.0072567.s006.xlsx-Sheet1-Symbol
Caption: network and ranked the genes in that network based on this number (Table S5, **Table S6**)  Genes of interest identified from network constructed with up-regulated genes in subacute SCI (7D). Genes were listed in the order of their Relevance Index number. RI = abs(log(Fold change)) *(Connection number).(XLSX)  Click here for additional data file
Genes (210): ABCA1, ABCG1, ACOD1, ACP5, ADAM8, ADGRE1, AEBP1, ALOX5, ANXA1, APOBEC1, APOC4, APOE, AQP1, ARG1, ATF3, ATP6V0D2, AVIL, BATF, BCL2A1, BCL3, BLNK, BST1, BST2, BTK, C1QA, C1QB, C1QC, C3, C3AR1, C5AR1, CALHM6, CAPG, CARD11, CARD9, CASP3, CASP6, CCL11, CCL13, CCL4, CCL7, CCR1, CCR5, CD180, CD200R1, CD22, CD244, CD28, CD300LD, CD36, CD48, CD5L, CD68, CD72, CD74, CDKN1A, CEBPB, CH25H, CLEC6A, CLEC7A, CNR2, COL6A3, CSF1, CSF2RB, CST7, CTSC, CTSD, CTSS, CTSZ, CX3CR1, CXCL10, CXCL2, CXCL9, CXCR4, CYBB, DNASE2, EMP1, ESR1, ETS1, F13A1, FABP4, FBLN2, FBN1, FCER1G, FCGR2A, FCGR2B, FGR, FTL, FZD2, GATA1, GDF15, GDF3, GPR65, GRIP1, GRN, GUSB, HAVCR2, HCK, HCST, HMOX1, HRH2, IFI30, IFIH1, IFNGR1, IL15, IL1B, IL1RN, IL23A, IL27RA, IL2RG, IL7R, INPP5D, IRF3, IRF7, ITGA5, ITGAL, ITGAX, ITGB2, JUN, KCNN4, LAT2, LBP, LCN2, LCP2, LDLR, LGALS1, LGALS3, LILRB3, LOX, LPL, LRRC17, LSP1, LUM, MAPKAPK2, MERTK, MKI67, MMP12, MMP13, MMP14, MMP8, MPEG1, MS4A6A, MSR1, MXD3, MYD88, NCF2, NFATC1, NR1H3, NR3C2, OAS1, OSM, P2RY6, PF4, PIM1, PLAC8, PLAU, PLAUR, PLBD1, PLIN2, POSTN, PPARA, PPARG, PRDM1, PSEN2, PSME2, PTGER4, PTK2B, PTPN6, PTPN7, PTPRC, PTX3, PXN, RAC2, RGS1, RPL24, RUNX1, S100A11, S100A4, SCD, SCGB1A1, SCN10A, SERPINA3, SERPINE1, SIRPA, SLC4A1, SLPI, SOCS1, SPI1, SPP1, STAB1, STAT4, STAT5A, STAT6, THBS1, TIMP1, TK1, TLR1, TLR7, TLR8, TNF, TNFAIP2, TP53, TREM1, TREM2, TYROBP, UBE2C, UGT1A6, USP18, VAV1, ZC3H12A, ZFP36
